Source: Rummagene, which extracts columns of genes from supplementary tables. Genes are given as human symbols even where the study used another organism, and not in the table's order.

Genes (6): ALDH1A1, CYP2A6, EPHX1, HTR7, MME, MTHFR
Column: OncolRes-32-43922.nxml-Table_2-Gene

Genes (23): ADAMTS1, AGTR1, ATP1A1, CEP68, COMT, CYP21A2, CYP3A5, EFS, FCGR2A, G6PC2, GRK5, ITGB3, KRAS, MSH3, NOS3, OPRK1, PRCP, SCNN1G, SLC22A1, SLC47A1, TAPBP, UGT1A3, WNK4
Column: OncolRes-32-43922-s001.docx-0-ABCA1

Genes (23): ADD1, ALDH2, ATP5F1E, CERS5, CES1, CRP, CYP27B1, CYP3A7, EGFR, FCGR3A, G6PD, GSTM3, ITPA, MTHFD1, NPHS1, ORM1, PRKCH, SDHB, SLC22A16, SLC6A12, TCN2, UGT1A4, XRCC1
Column: OncolRes-32-43922-s001.docx-0-ABCB1

Genes (23): ADH1B, ALDH3A1, B4GALT2, CETP, CTH, CYP2A6, CYP4A11, EPHX1, FGF23, GABRA1, HAS3, KCNA5, LDLR, MTHFR, NPPA, P2RY1, PTGS2, SELE, SLC22A2, SLCO1B1, TF, UGT1A6, ZBTB22
Column: OncolRes-32-43922-s001.docx-0-ABCC2

Genes (22): ADIPOQ, AOX1, BCO1, CFTR, CTLA4, CYP2B6, CYP4F11, ERCC1, FGFR4, GC, HMGCR, KCNH2, LEPR, MTR, NQO1, P2RY12, RARG, SERPINA6, SLC22A3, SLCO1B3, TLR3, UGT1A8
Column: OncolRes-32-43922-s001.docx-0-ABCC3

Genes (22): ADORA1, APOA5, CALU, CHRNA3, CTNNB1, CYP2C19, CYP4F2, ERCC2, FLT3, GGCX, HSD11B1, KCNJ11, LIG3, MTRR, NQO2, PAX4, RENBP, SHMT1, SLC23A2, SLCO2A1, TLR4, UGT1A9
Column: OncolRes-32-43922-s001.docx-0-ABCC4

Genes (22): ADRA1A, APOB, CAPN10, CLCN2, CYBA, CYP2C8, DNMT3A, ESR1, FMO3, GGH, HSD11B2, KCNJ5, LPL, MUTYH, NR1H3, PEAR1, SCAP, SLC12A1, SLC24A3, SOD2, TNFRSF11A, UGT2B15
Column: OncolRes-32-43922-s001.docx-0-ABCC8

Genes (22): ADRB1, APOC3, CBR1, CLCN6, CYP11B1, CYP2C9, DPYD, F13A1, FOLH1, GLP1R, IMPDH1, KCNMB1, LSS, MYLIP, NR1I2, PLCG1, SCARB1, SLC12A3, SLC28A3, STRN, TP53, UGT2B7
Column: OncolRes-32-43922-s001.docx-0-ABCG2

Genes (22): ADRB2, APOE, CBR3, CLCNKA, CYP17A1, CYP2D6, DPYS, F5, FPGS, GNAS, IMPDH2, KDR, MCM8, NAT2, NR3C1, PNPLA3, SCN2A, SLC14A2, SLC2A2, SULT1A3, TPMT, UMPS
Column: OncolRes-32-43922-s001.docx-0-ABCG8

Genes (22): ADRB3, ATIC, CCND1, CLCNKB, CYP1A2, CYP2J2, EDN1, FAAH, FTO, GNB3, IRS1, KIF6, MED12L, NEUROD1, NR3C2, PON1, SCNN1A, SLC16A7, SLC30A8, SULT1A4, TSC1, VDR
Column: OncolRes-32-43922-s001.docx-0-ACE

Genes (22): AGT, ATM, CLGN, CYP1B1, CYP3A4, EDNRB, FABP1, FUT2, GRK4, ITGA2, KLK1, MS4A3, NOD2, NUDT15, POLR1G, PPARG, SCNN1B, SLC19A1, SLC30A9, SUMO4, UGT1A1, VKORC1
Column: OncolRes-32-43922-s001.docx-0-ACE2

Paper: PMC11055991
